Paper: PMC5006812
Gene lists read by software from the paper's tables and supplementary files (Rummagene). Names were converted to human gene symbols, whatever the organism studied; row order is not kept.

Column: main.nxml--Unnamed_0
Caption: genes, all available samples from each patient were included. Cut points are shown in **Table 2**  Characteristics of the EGF SystemBiomarkerHER1HER2HER3AREPIHB-EGFTGFαEGFThe initial score‡The optimized score‡
Genes (6): AR EGF EGFR ERBB2 ERBB3 TFPI

Column: mmc1.docx-0-Target_mRNA
Caption: Mannheim, Germany following manufacturer’s instructions. Primer sequences, concentrations, and annealing temperature are shown in **Table S1**  Table S1
Genes (7): AREG EGF EGFR ERBB2 ERBB3 ERBB4 TFPI
